Paper: PMC8514895
Gene lists read by software from the paper's tables and supplementary files (Rummagene). Names were converted to human gene symbols, whatever the organism studied; row order is not kept.

Column: BMRI2021-1596185.nxml--Model
Genes (5): SLC1A5, SLC38A3, SLC38A2, LAT2, SLC38A1
